Paper: PMC4242606
Gene lists read by software from the paper's tables and supplementary files (Rummagene). Names were converted to human gene symbols, whatever the organism studied; row order is not kept.

Column: pone.0112640.s009.xlsx-Hoja1-Unnamed_1
Caption: with high genetic differentiaton for Brazilians and Mexicans is presented in Tables S3 and **S4**  Polymorphisms showing the highest genetic differentiation between Africans and the Admixed populations.(XLSX)  Click here for additional data file
Genes (15): SLC28A1, UGT2B7, SLC22A1, CYP2B6, SLC28A2, PPARG, CYP1A2, CYP1A1, ADH1A, PON1, VKORC1, CYP19A1, SLC22A4, SLC28A3, CYP3A4

Column: pone.0112640.s008.xlsx-Hoja1-Unnamed_1
Caption: list of markers with high genetic differentiaton for Brazilians and Mexicans is presented in **Tables S3**  Polymorphisms showing the highest genetic differentiation between Native Americans and the Admixed populations.(XLSX)  Click here for additional data file
Genes (15): SULT1C2, PPARD, SLC28A2, CYP1A2, CHST3, UGT1A1, CYP2E1, CYP3A4, SLCO1B3, SLC28A1, SLC22A4, VKORC1, SLC28A3, CYP3A5, ABCC8
